Source: Rummagene, which extracts columns of genes from supplementary tables. Genes are given as human symbols even where the study used another organism, and not in the table's order.

Genes (203): PEX11G, GRM5, TCF12, MAPK6, RBFOX1, RYR3, PRPH, CHD9, DCAF8, CDIN1, RASGRP3, GSTZ1, VSTM4, SGMS1, NOS1AP, ZNF804A, SCUBE1, CPNE8, EPS15L1, NEK11, ZNF616, ADAM22, PFKP, RPF1, MDGA2, WDR72, LRP1, GRID2, AK5, ROR1, NHSL1, METAP1, RUBCN, ROBO2, GABRG3, DNAI3, GRM1, TEP1, SLC25A26, PCDH9, CACNA1A, SEC61A2, COL6A3, MYO5A, TMTC1, FETUB, CIMIP6, UNC13C, MICOS10, INSRR, CELSR1, C10orf71, ESR1, ATXN7L1, NEO1, COL19A1, OTOL1, VIT, PAQR5, PPP1R9A, VPS8, LIPC, NCKAP1, DYNC1LI1, RIBC2, ABI3BP, PEAK1, RAPGEF4, TEX14, TOX, FMN1, PARD3, IRS2, GRAP2, PPP3CB, ZNF554, TRPM7, TUB, ANO10, ATP8B2, KLF13, KCNMB2, HMGXB4, UTRN, SLC39A11, SYNE1, RPGRIP1, CAMK1D, CEP152, TBXAS1, ROBO3, MYO3B, NRDC, KCNG3, SLC8A1, FAM107B, UBE3A, SEMA3A, SORBS2, SLC7A9, SUMF1, GZMM, C1QTNF8, SPOCK3, GRXCR1, SVIL, APOL6, KLHL32, NRXN1, ERCC2, PXYLP1, SLC24A5, PRKCE, DRD3, ZNF804B, ATP8B4, PPP1R1C, EP300, PPFIA3, GRIP1, F5, TNXB, FOXP1, KLHL1, KSR2, NRP1, DLGAP1, UBAP2L, ARHGAP8, RTF1, ADH5, MICAL2, MTHFD1L, MMP26, DPP6, TENT4B, ATP11A, DEAF1, FGF12, MGRN1, NUCB2, FAM110B, OPA3, PRORP, PNPLA3, MSRB3, LTV1, C11orf58, ATP13A3, NPIPA5, ZNF491, WHAMM, COLEC12, PTPRB, TRERF1, LRRC4C, CTNNA3, ABI1, KCNH2, ATP1A2, ADH1C, OTOF, TFAP4, MRPL16, FAM120B, ASB13, HRNR, DPYD, HIVEP2, PDZRN3, ARHGEF33, ACBD5, PCP4L1, GABRB3, ETV1, SLC15A1, CYP1B1, MYO5C, CRIM1, DHX57, CDH13, SMAD3, ENTPD4, CCDC85A, ADARB2, DNAAF4, MYT1L, ADGRL3, GSPT1, SHH, PTDSS2, NTF3, AANAT, TMEM38A, GALNTL6, NEDD9, TP63, NR2C1, SETD7, CAMKMT, TMEM117, DNAAF8, SLC29A3
Column: 41467_2021_21226_MOESM4_ESM.xlsx-Supplementary_Data_16-Unnamed_4
Caption: We evaluated empirical type-I error rates at α = **1**  Supplementary Data 1-16

Paper: PMC8009871
